Paper: PMC12861963
Source: Rummagene, which extracts columns of genes from supplementary tables. Genes are given as human symbols even where the study used another organism, and not in the table's order.

Column: main.nxml-Table_3-Gene_Symbol
Genes (9): AKR1C1 AKR1C2 ATP13A4 CYP4F11 DYNC2H1 FOSB HACD4 MT1G SLC7A11

Column: main.nxml-Table_4-Gene_symbol
Genes (10): AKAP12 ALDH1A3 ARSI COXFA4L2 DIRAS2 HSPA1A HSPA6 LGALS9C PADI2 SLAMF9

Column: main.nxml-Table_7-Gene_Symbol
Genes (10): ATM CDC42 EGF ESR1 HSP90B1 HSPA5 NFKBIA PPARG SEC61A1 SEC63
